Paper: PMC13725330
Gene lists read by software from the paper's tables and supplementary files (Rummagene). Names were converted to human gene symbols, whatever the organism studied; row order is not kept.

Column: ccr-26-2128_supplementary_table_s5_suppts5.docx-0-Gene
Genes (50): APC, ARID1A, BRAF, BRCA1, BRCA2, BRINP3, CBL, CCND1, CDH18, CDK6, CDKN2A, CSMD3, DNMT3A, EGFR, EPHA3, EPHB1, ERBB3, FAT3, FBXW7, FGFR1, FLT3, FLT4, GRIN2A, H1-2, INHBA, KRAS, MAP2K1, MET, MLH1, MYC, MYCN, NTRK1, PIK3CA, PIK3CG, PIK3R1, PMS2, POM121L12, PRKDC, PTEN, PTPRT, RB1, RET, ROS1, SMAD4, SOX9, STK11, TP53, TP63, VEGFB, YES1
